Paper: PMC12520680 (part 2 of 2)
Gene lists read by software from the paper's tables and supplementary files (Rummagene). Names were converted to human gene symbols, whatever the organism studied; row order is not kept.

Column: jci-135-184075-s180.xlsx-UP_sural_P_0_05_FC_1_5-Up-regulated_sural
Genes (186): ACE ACKR4 ACVRL1 ADAMTS1 ADCY4 ADGRL4 ADM ADRA2A ADRA2C AGTR1 ALDH1A2 ALX4 ANGPT2 ANGPT4 ANGPTL2 ARHGEF15 ATP2A3 AVPR1A BASP1 BCL6B BMP6 BMX C11orf96 C6orf132 C6orf141 CAMKK1 CCL13 CCL14 CCN1 CD34 CD70 CFAP57 CFD CILP CLEC12A CLEC14A CMKLR2 CPB1 CPLX1 CRIP1 CRLF1 CRYM CTSK CX3CL1 CXCL2 CXCR1 CYP3A5 DEFB1 DKK1 DLL4 DLX1 DOC2B DPP4 DUSP1 ECSCR EFCC1 EGFL7 EGR1 ELANE ELFN1 EMX2 EN1 ENTREP1 ERG ERRFI1 EXOC3L2 F10 FAM180B FBN1 FFAR2 FLT4 FMO3 FOSB FREM3 FZD10 GABRP GALNT15 GAS1 GDF6 GEM GJA5 GNA14 GNG11 GNLY GPR68 GPRC5A GREM1 GSC GUCY1A1 HBA1 HBA2 HOXC10 HOXC11 HOXC12 HOXC13 HTRA3 HTRA4 ICA1 ID1 IGFBP3 IL15RA IRF6 IRX3 ISM1 ITGA11 ITGA5 ITIH3 JUNB KCNJ15 KCP KLF2 KLF4 LGR6 LHX6 LMX1A LRRC38 LRRN4CL LVRN MASP1 MEDAG MEOX1 MMP2 MMP27 MMP9 MMRN1 MMRN2 MSX1 MSX2 MYOC NOVA2 NOX4 NPR1 NTF3 PCOLCE2 PCSK1N PECAM1 PFKP PIM1 PLA2G5 PLVAP PLXNA4 PPL PROCR PRPH PRRX1 PRRX2 PTGES PTGIR PTPRB PYHIN1 RAMP3 RASD1 S100A4 S100A9 S1PR1 SCNN1B SEMA6B SERTM1 SGK1 SIK1 SNCG SOX17 SOX18 SSUH2 STAB2 STAC2 STC1 SULF1 TACR1 TBX1 TIPE3 TMEM255B TNFSF10 TNFSF14 TNFSF9 TPO TPRG1 VEGFC VIPR2 WNT2 XG XPNPEP2 ZFP36 ZIC1 ZIC4 ZNF385D

Column: jci-135-184075-s180.xlsx-UP_tibial_P_0_05_FC_1_5-Up-regulated_tibial
Genes (130): AKAP19 ANK3 ANKRD18A ARHGAP15 ARHGAP39 ATP1A2 ATP2B2 B4GALNT4 BMP7 BRSK1 C2orf72 CADM1 CADM2 CCDC184 CDH19 CDH2 CGN CHL1 CHP2 CHST9 CILP2 CIT CMTM5 CNP CNTN1 COBL CP CSMD2 CTXND1 CX3CR1 DRD2 DSC3 DUOXA1 EDAR ENHO ERBB3 ESPN FAM181B FAM222A FLRT1 FOXD3 FRMD5 FSD1 FTCD GABRA3 GABRG1 GAL3ST1 GAS2L3 GAS7 GJB6 GPM6B GPR37L1 GRIK5 GULP1 HAMP HEPACAM HHIP HOXB2 HOXB4 HS3ST4 IGSF11 ILDR2 INSC ITGB8 KCNH2 KCNMB4 KCNQ3 KIF21A KIF5A L1CAM LGI4 LMTK1 LPAR5 LRRC4 LRRTM1 LRRTM4 LZTS3 MAPK15 MDGA1 MSI1 MUC6 MYH14 MYOT NCAM1 NEFM NIM1K NLGN3 NRXN1 NRXN3 OLR1 P2RY12 PAX9 PCDH9 PEG10 PLD4 PLP1 POLR2F PPP2R2B PRIMA1 PSAT1 RASGEF1C RASGRF1 RDH10 RXRG RYR1 SACK1F SDK2 SEC14L6 SHH SHROOM3 SLC24A4 SLC35F3 SLITRK5 SMIM43 SOX2 SOX6 SPIB SPMIP5 ST6GALNAC2 TAFA5 TENM3 TMEM132B TMEM255A TREM2 TREML1 TRIM9 TTYH1 WFIKKN2 ZNF229 ZNF536

Column: jci-135-184075-s172.xlsx-P_0_05-Results
Genes (45): ADGRF5 ADPRHL1 ALDH1L2 ALK ARHGEF16 AURKB BIRC7 CADM4 CAV1 CD109 CD22 COL24A1 COL25A1 DACH1 EDNRA ELAPOR2 ELMO1 EPB41L4B FAM20C FOSB GALNT16 GRAMD1B INSRR KCNB1 KCNK12 MAG NUAK2 OR2A14 OR2A5 PLEKHH2 PPARG PRPH RBM20 RSPO3 SASH1 SCUBE2 SDC3 SHROOM3 SMOC2 SPTBN5 TACSTD2 THRSP TLDC2 TULP2 ZNF521

Column: jci-135-184075-s172.xlsx-UP_moderate_P_0_05_FC_1_5-Results
Genes (20): ADPRHL1 ALK ARHGEF16 AURKB BIRC7 CADM4 CD22 EPB41L4B FAM20C FOSB GRAMD1B KCNK12 MAG NUAK2 SDC3 SHROOM3 SPTBN5 TACSTD2 TLDC2 TULP2

Column: jci-135-184075-s172.xlsx-UP_severe_P_0_05_FC_1_5-Results
Genes (20): ADGRF5 ALDH1L2 CAV1 CD109 COL24A1 COL25A1 DACH1 EDNRA ELAPOR2 GALNT16 INSRR KCNB1 PPARG PRPH RBM20 RSPO3 SCUBE2 SMOC2 THRSP ZNF521

Column: jci-135-184075-s174.xlsx-B-Putative_RBPs-EntrezGeneSymbol
Genes (1887): A1CF A2ML1 AAGAB AARS1 AARSD1 AASDHPPT ABCF3 ABHD10 ABHD12 ABHD14B ABRAXAS2 ACAA1 ACADM ACADVL ACAT1 ACAT2 ACBD6 ACE2 ACLY ACO1 ACOT8 ACOX1 ACP1 ACP2 ACSF2 ACTN1 ACTN4 ADAM17 ADAMTS5 ADAT1 ADAT2 ADD2 ADGRB3 ADH5 ADI1 ADK ADPGK ADPRS ADRM1 ADSL ADSS2 AFP AGFG1 AGGF1 AGO1 AGO2 AGO3 AGRN AHCY AHCYL1 AHSA1 AIFM1 AIMP1 AIP AK1 AK2 AK4 AKAP7 AKR1A1 AKR1B1 AKR1C3 AKR7A2 AKT1 AKT1S1 ALB ALCAM ALDH1A1 ALDH1A2 ALDH1B1 ALDH2 ALDH5A1 ALDH6A1 ALDH7A1 ALDOA ALDOC ALG2 ALKBH2 ALKBH3 ALOX5 ALPI AMOT AMPD2 ANAPC7 ANG ANK2 ANKMY2 ANP32A ANP32B ANXA1 ANXA11 ANXA2 ANXA3 ANXA4 ANXA5 ANXA6 ANXA7 AP1B1 AP2A2 AP2B1 APBB1 APBB1IP APEX1 APLP2 APMAP APOB APOBEC2 APOBEC3G APOD APOH APP APPL1 APRT APTX ARB2A ARC ARF1 ARF3 ARF4 ARFGAP1 ARFGAP2 ARG1 ARG2 ARHGAP1 ARHGAP5 ARHGDIA ARHGDIB ARHGEF1 ARHGEF2 ARHGEF7 ARID1A ARID3A ARL1 ARL2 ARL2BP ARL3 ARL6 ARL6IP1 ARL6IP5 ARL8A ARL8B ARMC8 ARPC1B ARPC2 ARPC3 ARPC5 ARPP19 ARPP21 ARRB1 ASAH1 ASCC1 ASCC2 ASF1A ASH1L ASH2L ASMTL ASNS ASPH ASPSCR1 ATAD2 ATF1 ATG3 ATG4B ATG4C ATG7 ATIC ATL3 ATOX1 ATP13A1 ATP1B1 ATP1B2 ATP1B3 ATP2A3 ATP5F1B ATP5MF ATP5PB ATP5PF ATP5PO ATP6V1C1 ATP6V1F ATRN ATXN10 ATXN3 AUH AURKA AURKB AZGP1 B2M B3GAT3 B3GLCT BACC1 BAG1 BAG2 BAG3 BAG4 BAG5 BAG6 BAIAP2 BAP1 BARD1 BASP1 BCAP31 BCAT2 BCCIP BCDIN3D BCL2L2 BCL7A BDH2 BDP1 BID BIN1 BLMH BLOC1S6 BLVRA BLVRB BMI1 BOLA2 BPHL BPI BPIFA2 BPIFB1 BPNT1 BPNT2 BPTF BRAT1 BRD2 BRD4 BRMS1L BROX BRPF1 BSG BST2 BTD BTN3A2 BTN3A3 BUB1 BUD31 BZW2 C11orf68 C14orf93 C19orf53 C1D C1QBP C1orf162 C4BPA C6orf89 CA1 CA2 CA8 CAB39 CACYBP CADM1 CADPS2 CALCOCO2 CALD1 CALR CAMK1 CAMK2D CAND1 CANT1 CANX CAP1 CAPG CAPN13 CAPN2 CAPNS1 CAPZA1 CAPZB CARHSP1 CARNMT1 CARS1 CASK CASP14 CASP2 CASP3 CASP7 CASQ2 CAST CAT CAVIN1 CBFB CBL CBR1 CBS CBX1 CBX2 CBX3 CBX5 CCDC25 CCDC43 CCDC50 CCDC59 CCDC80 CCDC9 CCDC97 CCN6 CCNB1 CCNH CCS CCT5 CCT7 CCT8 CD109 CD2AP CD320 CD44 CD46 CD55 CD58 CD63 CD68 CD81 CDC34 CDC37 CDC42 CDC42BPA CDC42BPB CDC42EP4 CDH1 CDH10 CDH2 CDK16 CDK2 CDK2AP1 CDK2AP2 CDSN CDX1 CEBPB CELF2 CENPV CEP43 CERT1 CETN2 CFAP298 CFAP45 CFDP1 CFL1 CFL2 CGGBP1 CHAC2 CHCHD10 CHD1L CHD7 CHEK1 CHEK2 CHGA CHI3L1 CHID1 CHMP1A CHMP2A CHMP2B CHMP3 CHMP4A CHP1 CHST15 CIAO1 CIBAR1 CINP CIRBP CISD1 CISD2 CKAP2 CKAP4 CKB CKMT1A CLEC4M CLIC1 CLIC4 CLINT1 CLK2 CLN5 CLPP CLTA CLTC CLU CLUH CLUL1 CMBL CMPK1 CMTR1 CNDP2 CNN1 CNN2 CNOT1 CNOT9 CNP CNPY3 CNRIP1 CNTN1 COA3 COASY COG8 COL18A1 COL1A1 COL2A1 COL3A1 COL5A1 COL6A1 COLEC12 COLGALT1 COMMD9 COMT COPB2 COPE COPS2 COPS5 COPS7B COPS8 COTL1 COX5A COX5B COX6C CPD CPLX2 CPNE1 CPOX CPPED1 CPVL CREB1 CREBBP CRIP2 CRK CRKL CRNN CRYBB1 CRYZ CRYZL1 CS CSDC2 CSDE1 CSK CSNK2A1 CSNK2A2 CSNK2B CSRP1 CSRP2 CST3 CST4 CST5 CSTB CSTF1 CTBP1 CTCF CTH CTNNA1 CTNNB1 CTPS1 CTSA CTSB CTSC CTSD CTSK CTSO CUL1 CUL3 CUL4B CWF19L1 CYB5R1 CYB5R3 CYCS CYRIA CYRIB DAB2 DAG1 DAP DARS1 DARS2 DAXX DAZAP1 DBI DBNL DBT DCAF5 DCN DCP1A DCP1B DCPS DCTD DCTN2 DCTPP1 DCUN1D1 DCUN1D5 DCXR DDAH1 DDI2 DDOST DDR2 DDT DDX1 DDX19A DDX19B DDX23 DDX25 DDX39B DDX46 DDX6 DECR1 DENR DES DFFA DHFR DHPS DHX38 DHX58 DHX8 DHX9 DIABLO DIAPH1 DIDO1 DIMT1 DLAT DLD DLST DLX2 DLX4 DMBT1 DMKN DMTN DNAJA2 DNAJA4 DNAJB1 DNAJB11 DNAJB12 DNAJB6 DNAJC1 DNAJC11 DNAJC16 DNAJC17 DNAJC19 DNM1 DNM1L DNM2 DNPEP DNPH1 DOHH DPCD DPH2 DPH5 DPP8 DPY30 DPYSL2 DPYSL3 DPYSL5 DR1 DRAP1 DRG1 DSC1 DSG1 DSG2 DSTN DTD1 DTD2 DTX3L DTYMK DUS2 DUSP23 DUSP3 DUT DVL2 DYNC1LI1 DYNC1LI2 DYNLL1 DYNLRB1 DYNLT1 EBP ECE1 ECH1 ECHDC1 ECHS1 ECI1 EDC4 EDF1 EEA1 EED EEF1A1 EEF1AKMT1 EEF1B2 EEF1D EEF1E1 EEF1G EEF2K EEIG2 EFHD1 EFHD2 EFNA1 EGLN1 EHBP1 EHD1 EHD4 EHMT2 EIF1 EIF1AD EIF1AX EIF1AY EIF1B EIF2A EIF2AK4 EIF2B1 EIF2S1 EIF2S2 EIF3B EIF3G EIF3J EIF3M EIF4A1 EIF4A2 EIF4A3 EIF4B EIF4E EIF4E2 EIF4EBP1 EIF4EBP2 EIF4G1 EIF4G2 EIF4G3 EIF4H EIF5 EIF5A EIF5A2 ELAC1 ELAPOR1 ELAPOR2 ELAVL1 ELAVL2 ELL ELL2 ELL3 ELP1 EMC1 EMC2 EMG1 EML2 ENAH ENDOU ENO1 ENO2 ENO3 ENOX1 ENOX2 ENSA EPB41 EPHA8 EPHB4 EPN1 EPS15L1 EPS8L3 ERC1 ERCC1 ERCC4 ERH ERLIN1 ERMAP ERN1 ERO1A ERP29 ERP44 ESD ESRP1 ESRRA ESS2 ETFA ETNK1 EVL EWSR1 EXD1 EXOC7 EXOG EXOSC1 EXOSC3 EXOSC5 EXOSC8 EZH2 EZR F10 F11R FABP5 FADD FAF2 FAH FAHD1 FAHD2A FAM171B FAM177A1 FAM3C FAM50A FARS2 FASN FBL FCGBP FCGR2B FCRL2 FCRL3 FCRLB FDPS FEN1 FGF10 FGF20 FGF3 FGF8 FGF9 FGL2 FH FHL1 FHOD1 FKBP1A FKBP2 FKBP3 FKBP4 FKBP5 FKBP7 FLII FLNA FMR1 FN1 FNBP1 FNTA FOLR1 FOXP1 FOXP4 FOXRED1 FRG1 FRRS1L FSCN1 FSD1 FSTL5 FTH1 FTL FTO FUBP1 FUBP3 FUCA1 FXR1 G3BP1 G3BP2 G6PD GAA GABARAP GABARAPL2 GABPB1 GADD45GIP1 GALK1 GALK2 GALNT1 GALNT2 GALNT4 GAN GAPDH GAPDHS GARS1 GAS2 GBA1 GBP1 GBP2 GCA GCDH GCH1 GCLM GCSH GDA GDI1 GDI2 GEMIN6 GEMIN7 GET3 GFAP GFPT1 GFRA1 GGA1 GGCT GGH GINS1 GIP GIPC1 GLA GLB1 GLIPR2 GLO1 GLRX3 GLS GLT8D1 GLUD1 GLUL GLYAT GM2A GMDS GMFB GMNN GMPPA GMPR2 GMPS GNAI3 GNAS GNE GNG12 GNPDA1 GNPNAT1 GOLPH3 GOT1 GOT2 GPC1 GPC3 GPC4 GPC6 GPHN GPI GPN1 GPX1 GPX7 GRB2 GRB7 GRHPR GRIPAP1 GRN GRPEL1 GSK3A GSK3B GSN GSPT2 GSR GSS GSTK1 GSTM3 GSTO1 GSTP1 GSTZ1 GTF2B GTF2E1 GTF2E2 GTF2F2 GTF2I GTPBP10 GTSF1 GUCD1 GUK1 GUSB GXYLT1 H1-10 H1-2 H2AC1 H2AC11 H2AC25 H2AZ1 H2BC12 H2BC21 H2BC26 H3C1 HABP4 HADH HARS1 HAT1 HAX1 HBB HBD HBE1 HBG2 HBZ HCCS HDAC2 HDAC6 HDAC8 HDGF HDGFL2 HDGFL3 HDHD3 HDLBP HECTD3 HECW2 HENMT1 HERC1 HERC4 HERC5 HEXA HEXB HEXIM1 HEXIM2 HGS HIBADH HIBCH HIKESHI HINT1 HINT2 HIP1R HIRIP3 HJV HK1 HK2 HLA-E HLA-G HMBS HMG20B HMGA1 HMGA2 HMGB1 HMGB2 HMGB3 HMGCS1 HMGN1 HMGN3 HMOX2 HNRNPA0 HNRNPA1 HNRNPA2B1 HNRNPAB HNRNPC HNRNPD HNRNPDL HNRNPF HNRNPH1 HNRNPK HNRNPLL HNRNPM HNRNPR HOMER1 HOPX HOXD4 HPD HPRT1 HRAS HSD17B10 HSD17B4 HSP90AA1 HSP90AB1 HSP90B1 HSPA12A HSPA13 HSPA1A HSPA1B HSPA1L HSPA2 HSPA5 HSPA6 HSPA8 HSPA9 HSPB1 HSPBP1 HSPD1 HSPE1 HSPH1 HTATIP2 HTRA2 HYOU1 HYPK IARS1 ICAM1 ICOSLG IDE IDH1 IDH3G IDI1 IFI16 IFIH1 IFIT2 IFIT3 IFRD1 IGBP1 IGF1R IGF2R IGFLR1 IGSF3 IGSF8 IK IKBKG IL1A IL1RAP IL6ST ILF2 ILF3 ILK ILKAP IMPA1 IMPDH1 IMPDH2 INA ING1 INIP INO80E INPP4A INSL6 INTS3 IP6K1 ISG15 ISOC1 IST1 ITCH ITGA2 ITGA6 ITGB1 ITPA ITPKC JARID2 JCHAIN JMJD6 JOSD1 JPT1 JPT2 JUN JUP KARS1 KAT2B KCTD15 KCTD5 KDM1A KHDC1L KHDRBS2 KHSRP KIAA1143 KIF1C KIF23 KIF3A KIF3B KIFBP KIN KLC1 KLHL41 KLK3 KLKB1 KMT2C KMT2D KPNA1 KPNA2 KPNA4 KPNA6 KPNB1 KRT1 KRT14 KRT16 KRT17 KRT18 KRT19 KRT20 KRT5 KRT6A KRT7 KRT71 KRT72 KTI12 KYAT3 L1CAM L3HYPDH L3MBTL2 LACRT LACTB2 LAMP1 LANCL1 LANCL2 LAP3 LASP1 LCMT1 LCN1 LCORL LCP1 LDHA LDHB LDOC1 LEPR LGALS1 LGALS3 LGALS3BP LGALS7 LGALSL LGMN LILRA3 LIMA1 LIMD1 LIN28B LIN7C LMAN1 LMAN2 LMNB1 LMNB2 LNX1 LONP1 LPO LRCH4 LRP1 LRPAP1 LRRC59 LRRFIP2 LRSAM1 LSM1 LSM12 LSM3 LSM4 LTA4H LTF LUM LYPLAL1 LYZ LZIC LZTFL1 MACROH2A1 MAD1L1 MAD2L1 MAEA MAGEB10 MAGED1 MAGOH MAGOHB MAK16 MALT1 MAMDC2 MAN1B1 MANF MAP1LC3B MAP2K1 MAP2K2 MAP2K3 MAP2K6 MAPK1 MAPK14 MAPK3 MAPKAPK2 MAPRE1 MAPRE2 MAPT MARCKSL1 MARK3 MARS1 MAT1A MAT2A MAT2B MAX MAZ MB21D2 MBNL1 MBNL2 MCAM MCM6 MCTS1 MDGA1 MDH1 MDH2 MDK MDM2 ME1 ME2 MECP2 MED1 MED20 MED4 MEMO1 MESD METAP1 METAP1D METAP2 METTL1 METTL2B METTL3 MFAP1 MFGE8 MGA MICALL1 MICALL2 MICU2 MICU3 MIF MINPP1 MITF MLEC MMAB MMACHC MMADHC MMGT1 MMP7 MNAT1 MOB1A MOB4 MOCOS MORF4L1 MORF4L2 MPC1 MPG MPI MPST MPZL1 MRE11 MRI1 MRM1 MRPL1 MRPL10 MRPL12 MRPL14 MRPL2 MRPL21 MRPL28 MRPL32 MRPL33 MRPL34 MRPL38 MRPL50 MRPL52 MRPL55 MRPL58 MRPS14 MRRF MRTO4 MSH2 MSI2 MSLN MSN MST1R MSX2 MTAP MTHFD1 MTHFD2 MTHFD2L MTHFSD MTIF3 MTMR1 MTPAP MTRF1L MTRFR MTX2 MVP MYCBP MYG1 MYL12A MYL12B MYL3 MYL6 MYL6B MYNN MYO6 NAA10 NAA20 NAA50 NAAA NABP1 NACA NADK NAE1 NAGK NAGLU NAMPT NANS NAP1L1 NAP1L2 NAP1L4 NAPA NAPG NARS1 NARS2 NAXE NCBP1 NCBP2 NCF2 NCK1 NCKIPSD NDC80 NDE1 NDRG1 NDRG2 NDRG3 NDRG4 NDUFA2 NDUFA5 NDUFAF2 NDUFB10 NDUFB4 NDUFV2 NECTIN3 NECTIN4 NEFL NELFA NELFE NEO1 NET1 NEURL4 NFKB1 NFU1 NGDN NGRN NHERF1 NHLRC2 NHP2 NIF3L1 NIP7 NISCH NIT2 NLGN4Y NLRP4 NME1 NME2 NME4 NME7 NME8 NMI NMNAT1 NMT1 NMT2 NNMT NONO NOP16 NOSIP NOTCH2 NOVA1 NPDC1 NPL NPLOC4 NPM1 NPM2 NPTN NQO1 NR1H4 NR3C1 NRAS NRBP1 NRDC NRXN3 NSF NSFL1C NSMCE2 NSUN6 NT5C NT5C2 NT5C3A NT5C3B NT5DC1 NTMT1 NUB1 NUBP1 NUBP2 NUCLEOLIN NUDC NUDCD2 NUDCD3 NUDT1 NUDT11 NUDT15 NUDT16 NUDT16L1 NUDT21 NUDT5 NUDT7 NUDT9 NUMB NUMBL NUP35 NUP98 NUTF2 NVL NXF1 NXT1 NXT2 OAS1 OASL OAT OCIAD1 OCLN OCRL OGFR OGN OGT OLA1 OPRPN ORC6 OSBP OSBPL11 OSBPL1A OSBPL9 OSTF1 OTUD5 OTUD7B OVCA2 OXCT1 OXLD1 OXSR1 P3H1 P4HA1 P4HA2 P4HB PA2G4 PABPC3 PABPC4 PABPC5 PABPN1 PACSIN2 PACSIN3 PAFAH1B2 PAFAH1B3 PAGR1 PAICS PAIP1 PAK3 PAK4 PAK6 PALS1 PAPOLG PAPSS1 PARK7 PARP1 PARVA PAWR PAXIP1 PBK PBRM1 PC PCBD1 PCBP1 PCBP2 PCBP3 PCK2 PCLAF PCMT1 PCNA PCNP PCSK9 PCYOX1 PCYT1A PDAP1 PDCD4 PDCD5 PDCD6 PDCD6IP PDCL PDCL3 PDE2A PDE3A PDE6D PDGFB PDHB PDHX PDIA3 PDIA4 PDIA6 PDLIM1 PDLIM3 PDLIM4 PDLIM5 PDP1 PDRG1 PDXK PDXP PEBP1 PECAM1 PEF1 PELO PES1 PEX5 PFDN2 PFDN5 PFKFB3 PFKM PFN1 PFN2 PGAM1 PGD PGK1 PGLS PGLYRP1 PGM1 PGM2 PGP PGRMC1 PHB2 PHF3 PHF6 PHGDH PHKA1 PHPT1 PIAS4 PICK1 PIEZO1 PIGR PIH1D1 PIH1D2 PIK3C2A PIM1 PIN1 PIN4 PIP PIP4K2A PIR PITPNA PITPNB PITX3 PIWIL1 PKM PKN1 PKN2 PKP2 PLA2G1B PLA2G4A PLBD1 PLBD2 PLCG1 PLD3 PLEK PLEKHB1 PLIN3 PLK1 PLOD2 PLOD3 PLPBP PLS1 PLS3 PLXDC2 PLXNB2 PMF1 PML PMM2 PMPCA PMVK PNP PNPT1 PODXL2 POFUT1 POGLUT1 POGLUT2 POGLUT3 POLE3 POLM POLR1C POLR2C POLR2E POLR2F POLR2I POLR2J POLR2J2 POLR2K POLR2M POLR3F POLR3K POP7 POR POU2F1 PPA1 PPA2 PPARG PPARGC1A PPFIA1 PPIA PPIB PPIC PPID PPIE PPIF PPIG PPIH PPIL1 PPIL2 PPIL3 PPM1B PPM1F PPM1G PPME1 PPP1CC PPP1R10 PPP1R8 PPP1R9B PPP2R1A PPP2R5D PPP4C PPP4R3A PPT1 PQBP1 PRC1 PRCP PRDX1 PRDX3 PRDX4 PRDX5 PRDX6 PREP PRIM1 PRKACA PRKAR1A PRKAR2A PRKAR2B PRKCD PRKCI PRKCSH PRKRA PRMT1 PRMT3 PROCR PRPF18 PRPF19 PRPF6 PRPS1 PRPS2 PRPSAP1 PRPSAP2 PRXL2A PSAP PSAT1 PSG3 PSIP1 PSMA1 PSMA2 PSMA3 PSMA4 PSMA5 PSMA6 PSMA7 PSMB1 PSMB2 PSMB3 PSMB4 PSMB5 PSMB6 PSMB7 PSMC3 PSMC3IP PSMC5 PSMD10 PSMD11 PSMD4 PSMD5 PSMD6 PSMD7 PSMD9 PSME1 PSME2 PSME3 PSMG2 PSPC1 PSPH PTEN PTER PTGES2 PTGES3 PTGFRN PTGR2 PTK2 PTK7 PTPA PTPMT1 PTPN1 PTPN11 PTPN13 PTPN2 PTPRJ PTRH2 PTRHD1 PTX3 PUF60 PURA PURB PUS1 PUS7 PVR PYCARD PYCR1 PYCR2 PYGB PYGL QKI QPRT QSOX2 QTRT1 QTRT2 RAB11A RAB11B RAB14 RAB18 RAB1A RAB1B RAB21 RAB23 RAB2A RAB31 RAB3D RAB5C RAB6A RAB6B RAB7A RABEP1 RABGAP1L RABIF RABL3 RABL6 RAC1 RACGAP1 RACK1 RAD18 RAD23A RAD23B RALA RALYL RAN RANBP1 RANBP3 RANGAP1 RAP1GDS1 RB1 RBBP4 RBBP5 RBBP6 RBFOX1 RBFOX2 RBM17 RBM18 RBM19 RBM22 RBM23 RBM24 RBM3 RBM39 RBM4 RBM41 RBM46 RBMS1 RBPMS2 RCAN2 RCAN3 RCN1 RDH13 RDX RECQL REPIN1 RER1 RERG REXO2 RFC4 RFK RFX5 RGS10 RGS8 RHOA RHOG RIC8A RIDA RIGI RILPL1 RIOX2 RIPK1 RMDN1 RNASE1 RNASE10 RNASE13 RNASE2 RNASE3 RNASE4 RNASE6 RNASEH1 RNASET2 RNF114 RNF25 RNF31 RNF41 RNGTT RNPC3 RNPEP ROBO1 ROCK2 ROPN1B ROR2 RP9 RPA2 RPE RPIA RPL11 RPL12 RPL26L1 RPL30 RPL38 RPL5 RPLP2 RPN1 RPN2 RPP25 RPP25L RPP30 RPP40 RPRD1A RPRD1B RPS10 RPS12 RPS14 RPS19 RPS20 RPS25 RPS27A RPS3 RPS3A RPS4X RPS5 RPS6KA3 RPS7 RPSA RRAGC RRAS2 RRBP1 RRM1 RRM2 RSPO1 RSRP1 RTCA RTF1 RTF2 RTN4IP1 RTRAF RUFY1 RUVBL1 RWDD1 RWDD4 RYBP S100A10 S100A11 S100A13 S100A16 S100A2 S100A4 S100A7 S100A8 S100A9 SAG SAMD4B SAMHD1 SAMSN1 SAP18 SAR1A SAR1B SARS1 SARS2 SAT2 SBDS SBSN SCARB2 SCFD1 SCG3 SCGB1D1 SCLY SCO1 SCO2 SCP2 SCPEP1 SDC3 SDCBP SDF2L1 SDHB SEC13 SEC61B SEC61G SELENBP1 SELENOH SEMA3B SEMA4B SEMG1 SEPHS1 SEPSECS SEPTIN11 SEPTIN6 SERF2 SERPINA3 SERPINB1 SERPINB3 SERPINB4 SERPINB5 SERPINH1 SET SETD2 SETD3 SETMAR SEZ6L2 SF1 SF3B4 SF3B6 SFN SFRP4 SGSH SGTA SH3BGRL SH3BGRL3 SH3GLB1 SH3GLB2 SH3KBP1 SH3PXD2B SHARPIN SHC1 SHKBP1 SHMT1 SHMT2 SIGIRR SIL1 SIRAL1 SIRT1 SIRT2 SIRT3 SKP1 SKP2 SLBP SLC16A3 SLC25A18 SLC27A2 SLC3A2 SLIT2

Column: jci-135-184075-s174.xlsx-C-RBP_RNA_transport-EntrezGeneSymbol
Genes (40): AGFG1 ARC CETN2 DDX19A DDX19B DDX25 DDX39B DHX38 DHX9 EIF4A3 EIF4E EIF5A EIF5A2 FMR1 G3BP2 HNRNPA1 HNRNPA2B1 KHSRP MAGOH MAGOHB MVP NCBP1 NCBP2 NPM1 NUP35 NUP98 NUTF2 NXF1 NXT1 NXT2 PABPN1 PNPT1 PURA QKI RAN RBFOX1 RTRAF SEC13 SETD2 SLBP

Column: jci-135-184075-s183.xlsx-Figure_2C-gene_name
Genes (10): ACTA2 ACTB AHNAK APOD B2M EEF1A1 FTL TMSB4X UBC VIM

Column: jci-135-184075-s183.xlsx-Figure_2D-gene_name
Genes (16): ASIC1 ASIC3 CACNA1A CACNA1H CALCA KCNA2 NTRK1 NTRK2 NTRK3 PIEZO1 PIEZO2 SCN11A SCN8A SCN9A TAC1 TRPV1

Column: jci-135-184075-s183.xlsx-Figure_3B-gene_name
Genes (21): ACTB APOD B2M CD74 EEF1A1 FTH1 FTL GAPDH GSN HLA-DRA IFITM3 LGALS1 PTGDS S100A6 S100B SPARC TAGLN TMSB10 TMSB4X TPT1 VIM

Column: jci-135-184075-s183.xlsx-Figure_6B-gene_name
Genes (16): ASIC3 CACNA1A CACNA1H CACNA1I CHRNA7 KCNA2 KCNS1 NGF NTRK1 PIEZO1 PIEZO2 PRPH SCN11A SCN8A SCN9A TRPV1

Column: jci-135-184075-s183.xlsx-Figure_7B-EntrezGeneSymbol
Genes (20): AGFG1 CETN2 DDX39B EIF4E EIF5A EIF5A2 FMR1 G3BP2 HNRNPA1 HNRNPA2B1 KHSRP MAGOH NCBP1 NPM1 NXT1 PABPN1 PNPT1 PURA RAN SEC13

Column: jci-135-184075-s183.xlsx-Suppl_Figure_6B-gene_name
Genes (10): CGNL1 DUSP26 ENPP3 NTRK1 PCP4 PRPH ROBO2 SCN9A SLFN12L TRPV1

Column: jci-135-184075-s183.xlsx-Suppl_Figure6C-Gene
Genes (12): CALCA CGNL1 DUSP26 ENPP3 ISL1 NTRK1 PCP4 PRPH ROBO2 SCN9A SLFN12L TRPV1

Column: jci-135-184075-s183.xlsx-Suppl_Figure_9-gene_name
Genes (96): ADGRG2 AKR1C2 ANKRD37 ANXA3 AQP1 ASIC1 ATP2B4 BAIAP2L1 CACNA1H CALB2 CDKN3 CDS1 CHADL CHST2 CNR1 CSF3R CYRIA DAPL1 DHRS2 DOC2A EBF4 EDNRA EPN3 ETV1 FAM89A GFRA2 GFRA3 GPRC5B GPX2 GZMB HOPX HS3ST2 HSPB7 KCNAB1 KCNIP2 KCNIP4 KCNK1 KCNN2 KCNS1 KCNS3 KIT LDB2 LMO2 LXN MCTP1 MEI1 MRGPRF NABP1 NGFR NRG1 NTNG1 NTNG2 NTRK1 NTRK2 NTRK3 OSMR PCSK1 PDE4C PDGFD PENK PIEZO2 PLAT PLXNA2 PPP1R1A PRAP1 PRDM8 PTGER3 PTGIR QPCT RAMP1 RAMP3 RASGRP2 RBP4 RGS4 RGS9 ROBO2 RUNX3 SCG2 SCN5A SDC1 SEMA3G SEMA6A SERTM1 SFRP1 SHH SHOX2 SMIM3 SNRNP25 SYT6 TAC1 TFF3 TMEM273 TSPAN33 UCN VSNL1 WNT3
